Paper: PMC8926125
Source: Rummagene, which extracts columns of genes from supplementary tables. Genes are given as human symbols even where the study used another organism, and not in the table's order.

Column: Neurosciences-26-3-229.nxml--Genetic_causes
Caption: Common treatable inherited metabolic epilepsies. The common treatable inherited metabolic epilepsies are outlined in **Table 1**  - Common inherited treatable metabolic epilepsiesALDH7A1PROSCPNPOBTDSLC2A1SLC19A3PHGDH, PSAT1, PSPHMOCS1MMACHCFOLR1GAMTGATMSLC6A8PDHA1 PDHB, DLAT, PDHX, PDP1KCNJ11GLUD1PTSQDPRGCH1PCBD1SPR
Genes (19): ALDH7A1 BTD FOLR1 GAMT GATM GCH1 GLUD1 KCNJ11 MMACHC MOCS1 PCBD1 PLPBP PNPO PTS QDPR SLC19A3 SLC2A1 SLC6A8 SPR
